Paper: PMC7160475
Gene lists read by software from the paper's tables and supplementary files (Rummagene). Names were converted to human gene symbols, whatever the organism studied; row order is not kept.

Column: EHF2-7-588-s001.docx-0-Gene
Caption: the data. The sequences of the specific primers are shown in Supporting Information, Table **S1**  Table S1. The sequences of the specific primers in this study. Figure S1. DOX promoted the fibrotic response through SAPK/JNK signalling. SAPK/JNK inhibitor and non‐thiazolidinedione PPARγ agonist attenuated these changes like pioglitazone. Figure S2. Representative western blots of the p‐PI3KC3, PI3KC3, p62 and LC3BII in HCFs treated by DOX. Figure S3. Representative western blots of the IRAK‐1 in HCFs treated by DOX. Figure S4. Representative western blots of the COL1A1, α‐SMA, and Galectin‐3 in HCFs treated by DOX. Figure S5. Representative western blots of the phosphorylated SAPK/JNK and SAPK/JNK treated by DOX with or without pioglitazone. Figure S6. Representative western blots of the COL1A1, α‐SMA, and Galectin‐3 treated by DOX with or without pioglitazone. Figure S7. Representative western blots of the phosphorylated SAPK/JNK, SAPK/JNK, α‐SMA and Galectin‐3 treated by DOX with or without SP600125 or GW1929  Click here for additional data file
Genes (6): ACTA2 IL1B LGALS3 TFAM TIMP1 TLR9
